Paper: PMC11426544
Source: Rummagene, which extracts columns of genes from supplementary tables. Genes are given as human symbols even where the study used another organism, and not in the table's order.

Column: pone.0293383.s001.xlsx-S1_Table-Unnamed_1
Genes (17): CXCR4, TUBB2A, PDGFRB, RPE65, SERPINF1, RLBP1, MAP2, B4GALNT1, TYR, MITF, POU5F1, ITGB4, PMEL, BEST1, NCAM1, TJP1, PAX6
